Paper: PMC7664851
Source: Rummagene, which extracts columns of genes from supplementary tables. Genes are given as human symbols even where the study used another organism, and not in the table's order.

Column: ijms-21-08403.nxml--Gene_Protein
Genes (6): AKR1C4, CYP17A1, FKBP4, FREM2, IL17RD, NKD2
